Gene lists read by software from the paper's tables and supplementary files (Rummagene). Names were converted to human gene symbols, whatever the organism studied; row order is not kept.

Genes (33): NRIP3, ADAM23, C1QL1, SRRM3, GLUL, SHISA7, TMSB4X, C2CD4C, JAZF1, HSPB1, SFRP1, RTN4RL1, AHNAK, FLNC, FOSL1, CCDC120, NYNRIN, GLS2, CLEC11A, ALCAM, ATP1A3, CYP26A1, NETO2, COMP, DUSP4, PDGFB, NEBL, PTGER2, RGS20, LIPG, TFR2, CSF1, LIMS2
Column: jgo-34-e71-s003.xls-jgo-34-e71-i003-Table_S3_Genes_showing_inverse_relationship_between_their_promoter_methylation_and_mRNA_expression; jgo-34-e71-s003.xls-jgo-34-e71-i003-Unnamed_1
Caption: multiplex PCR primers were designed for simultaneous amplification of multiple DMRs (Genesky BioTech, China) (**Tables S3**)  Table S3Genes showing inverse relationship between their promoter methylation and mRNA expression

Paper: PMC10627750
